Gene lists read by software from the paper's tables and supplementary files (Rummagene). Names were converted to human gene symbols, whatever the organism studied; row order is not kept.

Genes (14): ALOX12 CYBB HMOX1 LPCAT3 ROCK1 ACSL4 CCN2 PECAM1 ALOX15 GPX4 NOX1 NOX4 NOS3 ROCK2
Column: ANDR-13-1702-s001.docx-0-Abbreviation

Paper: PMC12476218
